Source: Rummagene, which extracts columns of genes from supplementary tables. Genes are given as human symbols even where the study used another organism, and not in the table's order.

Genes (20): DDX27, WDR3, RCL1, KRR1, UTP14A, GTPBP4, NOB1, WDR12, UTP25, HEATR1, UTP20, UTP3, DCAF13, SDAD1, TEX10, WDR75, WDR43, UTP18, EXOSC5, RPF2
Column: mmr-17-06-8260.nxml--Gene
Caption: associated with each other. The characteristics of the 20 hub genes are presented in **Table II**  List of 20 hub genes associated with colorectal cancerWDR3WDR43UTP14ADCAF13KRR1DIEXFHEATR1WDR75UTP18UTP3RCL1UTP20TEX10WDR12EXOSC5NOB1SDAD1DDX27RPF2GTPBP4

Paper: PMC5984002
